Paper: PMC11885336
Source: Rummagene, which extracts columns of genes from supplementary tables. Genes are given as human symbols even where the study used another organism, and not in the table's order.

Column: 12265_2024_Article_10567.nxml-Table_1-Gene
Genes (18): JUP, LMNA, DES, DSC2, CDH2, DSG2, RYR2, PKP2, CTNNA3, SCN5A, TJP1, TMEM43, RBM20, TTN, ANK2, DSP, FLNC, PLN
